Paper: PMC11225245
Source: Rummagene, which extracts columns of genes from supplementary tables. Genes are given as human symbols even where the study used another organism, and not in the table's order.

Column: 13000_2024_1509_MOESM2_ESM.xlsx-Table_S2-Table_S2_the_gene_list_of_the_NGS_panel
Genes (423): NFKBIA, BAD, CD74, EMSY, ARID1A, ATRX, QKI, APC, IFNE, MED12, POLD1, AFDN, ERBB2, NOTCH2, ERCC3, SF3B1, EIF1AX, ATF1, LYN, CYP2A13, PRKCI, WAS, GSTP1, PTEN, KDR, PIK3C3, RAD51C, NRAS, CYP2C9, POLE, MTOR, INPP4B, MECOM, EP300, MGMT, NQO1, SRY, FBXW7, MYCN, NKX2-1, TAP2, DAXX, TNFRSF19, JARID2, DPYD, CDK10, TEK, FOXL2, BARD1, CDC73, FANCM, EZR, GATA2, PALLD, SLC3A2, SMAD7, NBN, BRAF, TERT, MYCL, CHEK2, GSTM4, KRAS, KEAP1, KITLG, RAD50, DDR2, PKHD1, POLH, FLT3, HDAC9, TNFAIP3, RELN, MTHFR, STMN1, STAT3, PRSS3, CREBBP, DENND1A, ETV4, CTCF, LMO1, MAP3K1, SDHA, SMAD3, CDKN2B, DNMT3A, CDK4, BCL2, PARP1, ERCC5, PALB2, SDC4, TOP2A, CEBPA, SMAD4, CEP57, FLT4, FANCI, TSC1, ATM, NTRK2, WT1, FANCE, CUL3, SPOP, MSH6, CYSLTR2, BCL2L11, CDKN1A, RARA, DLL3, TAP1, UGT1A1, B2M, GSTM1, RICTOR, MRE11, KMT2D, AXIN2, PHOX2B, CCN6, EXT1, MAP2K2, MYH9, GRM3, CHEK1, FOXP1, EPAS1, GRIN2A, BCR, RAD54L, CDK8, NF1, RECQL4, SMARCB1, CHD8, RHOA, FLT1, THADA, EPHA5, XRCC1, NFE2L2, ETV6, XRCC2, CSF1R, HNF1B, GSTT1, MPL, FGFR1, ERCC1, FGFR4, SOS1, FANCD2, DUSP2, IFNG, MEF2B, FAT1, EXT2, NOTCH1, POLD3, U2AF1, ARID2, MAX, CDK12, AR, SDHB, SDHC, PAK3, LHCGR, ERBIN, BRCA1, NOTCH3, ZNF703, FANCF, RAC1, NSD1, AKT3, SKP2, TP63, VAMP2, LRP1B, EWSR1, MYD88, TUBB3, CBL, DOT1L, CRKL, IFNB1, BIRC3, ERCC2, ALDH2, XPA, HRAS, CCND1, MAP2K4, FANCA, GRM8, DHFR, CYP2B6, AIP, PDGFRB, RARG, BRD4, AXL, VHL, CYLD, PDE11A, RB1, TEKT4, CDKN2A, CHD4, BAP1, MAP3K4, BRCA2, IGF1R, TOP1, AURKA, CTLA4, PRKAR1A, ARID5B, PMS2, TNFRSF14, FGF19, MYC, KLLN, JAK2, SEPTIN9, SMO, PPP2R1A, CDH1, PARP2, IFNGR2, SRC, HDAC2, AMER1, ABCB1, RRM1, EPHA3, RUNX1, GATA1, PDCD1, PGR, TPMT, NF2, PIK3CA, NTRK1, PLAG1, SETD2, ERCC4, EZH2, FLCN, BAX, TNFSF11, IFNGR1, PAX5, CYP2A6, NAT1, SOCS1, AKT1, MEN1, PRDM1, SMARCA4, XPC, ETV1, PRKN, CDK6, MITF, ERBB4, RASGEF1A, CUX1, TMEM127, CBLB, BMPR1A, TTF1, FRG1, GNA11, RNF43, POT1, EPCAM, RAC3, YAP1, AKT2, NRG1, GATA6, PMS1, CDKN1C, GNAS, IDH1, TET2, ESR1, MLLT1, PTK2, STAG2, SOX2, MDM2, HNF1A, AURKB, KIT, CXCR4, FGFR3, JAK1, ETV5, MSH2, ERBB3, BRIP1, SRSF2, PDCD1LG2, CYP3A4, CYP2C19, TYMS, PRKACA, LZTR1, ATIC, SUFU, PLCB4, RPTOR, SETBP1, PRF1, PREX2, PLK1, MLLT3, BTK, RAF1, RET, SPRY4, VEGFA, GATA4, CDKN1B, MLH1, ARAF, ASCL4, MCL1, SDHD, RAD51, CYP2A7, CDA, NTRK3, NCOR1, TP53, IKZF1, SMAD2, FANCG, CCNE1, NUTM1, TACC3, HGF, BUB1B, MDM4, IKBKE, ALK, HLA-A, MUTYH, ATR, JAK3, RUNX1T1, ROS1, TNFRSF11A, ADGRB3, GNAQ, KDM5A, IGF2, IFNA6, PTPN13, EGFR, SBDS, PRKDC, IDH2, CDKN2C, MAP2K1, EPHA2, CTNNB1, IRF2, ASXL1, PPARD, STK11, GATA3, FANCL, ZNF217, SLC34A2, TMPRSS2, PBRM1, CYP19A1, DICER1, CD274, WRN, RAD51B, FANCC, PIK3R1, ABCC2, ADH1B, FGFR2, RAD51D, PIK3R2, MET, DTL, PDGFRA, PIK3CD, PDK1, CYP3A5, KMT2B, BTG2, BLM, CASP8, TGFBR2, MLH3, FH, KMT2A, IL7R, TSHR, CYP2D6, KIF1B, NPM1, SPRED1, FOXA1, SGK1, PRSS1, TSC2, ARID1B, BAK1, PTPN11, PTCH1, KMT2C

Column: 13000_2024_1509_MOESM2_ESM.xlsx-Table_S3-Unnamed_1
Genes (97): CTCF, SRC, FGFR2, FGFR1, CBL, PIK3CA, ERBB4, CUL3, GRM3, CDK12, ERBB3, BARD1, AXIN2, TGFBR2, RAD54L, ATM, FANCA, QKI, NSD1, EZH2, CYSLTR2, CYP2D6, PIK3R1, BRD4, CHD8, AMER1, FOXA1, JAK2, GATA6, IRF2, SETD2, ADGRB3, FGFR4, LRP1B, BTG2, TAP2, TERT, FOXP1, SRSF2, MRE11, ERBB2, ESR1, XRCC2, MET, ARID1B, CREBBP, NF1, RAD51C, XPA, KMT2C, HGF, BAK1, SMARCA4, PDK1, VEGFA, PTEN, MCL1, JAK1, PREX2, PTK2, ATRX, EPHA2, ALK, PTCH1, EGFR, KITLG, DPYD, KEAP1, FANCI, MSH2, GATA3, CDH1, BRCA2, NRG1, AXL, CBLB, FLT4, MYC, NOTCH1, PLCB4, IGF1R, AKT1, TP53, MAP3K1, ARID1A, AURKA, MDM4, ZNF703, RHOA, PIK3R2, STK11, ATR, KIT, LMO1, FLT1, AR, CCNE1
